Gene lists read by software from the paper's tables and supplementary files (Rummagene). Names were converted to human gene symbols, whatever the organism studied; row order is not kept.

Genes (6): CD19, EGFR, ERBB2, MSLN, PROM1, TNFRSF17
Column: fimmu-16-1638186.nxml-Table_1-Target_Antigen

Paper: PMC12441034
